Source: Rummagene, which extracts columns of genes from supplementary tables. Genes are given as human symbols even where the study used another organism, and not in the table's order.

Genes (6): CCL2, IL15, IL17A, IL2, IL4, IL9
Column: fgene-10-01115.nxml--Inflammatory_mediators
Caption: IL-15 (p = 0.008), IL-17A (p < 0.0001), and IL-23 (p = 0.007) ( **Table 1**)  Significantly different inflammatory mediators in severely injured rs2065418 TT patients (n = 42) vs. control (n = 52)EotaxinMCP-1IFN-αIL-2IL-4IL-9IL-15IL-17AIL-23

Paper: PMC6857553
